Gene lists read by software from the paper's tables and supplementary files (Rummagene). Names were converted to human gene symbols, whatever the organism studied; row order is not kept.

Genes (114): ABL1, AKT3, ALK, AR, ARAF, ARID1A, ARID2, ASXL1, ATM, ATR, ATRX, AXIN1, AXIN2, BAP1, BCL6, BCORL1, BLM, BRAF, BRCA1, BRCA2, CALR, CARD11, CBLB, CCND1, CCNE1, CDH1, CDK12, CDKN2A, CDKN2C, CEBPA, CIC, CSF3R, CTNNA1, CUX1, DICER1, DOT1L, EGFR, EGLN1, ERBB3, ERBB4, FANCA, FANCC, FANCG, FAS, FBXW7, FGFR4, FLCN, FLT3, FLT4, GEN1, GNAQ, GNAS, GRIN2A, HNF1A, IGF1R, IKZF3, IL7R, INHBA, JAK3, KAT6A, KDM5C, KDM6A, KDR, KEAP1, KIT, KMT2A, KMT2B, KMT2C, KMT2D, KRAS, LRP1B, MAP3K1, MEN1, MITF, MLH1, MSH2, MSH6, MUTYH, NF1, NFE2L2, NKX2-1, NOTCH1, NOTCH3, NSD1, NTRK1, NTRK2, NTRK3, PALB2, PBRM1, PIK3CA, PIK3R2, PLCG1, POLD1, POLE, PRDM1, PRKDC, PTCH1, PTEN, RAD50, RAD51, RNF43, ROS1, RUNX1, SETBP1, SETD2, SMC3, TCF3, TET2, TP53, TSC2, TSHR, WT1, ZNF217, ZRSR2
Column: 41420_2025_2300_MOESM2_ESM.xlsx-Supplement_table_2-Gene_Symble

Paper: PMC11772833
